Source: Rummagene, which extracts columns of genes from supplementary tables. Genes are given as human symbols even where the study used another organism, and not in the table's order.

Genes (5): SERINC2 FN1 COL14A1 F10 VAPB
Column: 13046_2019_1321_MOESM1_ESM.docx-3-Host_gene
Caption: described previously [22]. For RNase R treatment, 2 μg total RNA was incubated for **1**  Table S1. The primer sequences of the RNAs used in this study. Table S2. Sequence of siRNAs used in this study. Table S3. Clinical information of twelve samples from eight PTC patients included for ceRNA microarray analysis. Table S4. Differentially expressed circRNAs overlapped between the invasive vs. non-invasive tumor set and the invasive tumor vs. adjacent normal tissue set. (DOCX 21 kb)

Paper: PMC6642504
